Paper: PMC10838290 (part 1 of 5)
Source: Rummagene, which extracts columns of genes from supplementary tables. Genes are given as human symbols even where the study used another organism, and not in the table's order.

Column: 41467_2024_45308_MOESM1_ESM.pdf-0-COL11A1
Genes (9): ACTA2, ANKRD1, CCN2, COL5A1, INHBA, MMP16, PLOD2, POSTN, PYCR1

Column: 41467_2024_45308_MOESM4_ESM.xlsx-TFs_in_CAFs-CAFs_UP
Genes (699): ABCC9, ACAD11, ACADSB, ACOT1, ACOT2, ACOT8, ACOX3, ADAM19, ADAMTS12, ADAMTS2, ADAMTS6, ADIPOR2, ADRA2C, AFAP1, AGK, AGPS, AK5, AKR1E2, ALDH1B1, ALG13, ALG5, ALKBH6, ALKBH7, ALPK2, AMIGO2, ANAPC10, ANGPT1, ANGPT2, ANKRD1, ANKRD13A, ANO1, APBB1IP, APBB2, APOO, ARHGAP31, ARHGDIB, ARHGEF2, ARHGEF28, ARL4A, ARL6IP4, ARSJ, ARV1, ASB1, ASB6, ASPN, ATG4D, ATP10A, ATP13A2, ATP13A3, ATP5F1D, ATP6V0B, ATR, AVEN, AVL9, AXL, AZIN1, B3GALT2, B4GALT3, BABAM1, BACE2, BAK1, BBX, BCAR1, BCAR3, BCAT1, BCKDHA, BID, BMP1, BPGM, C11orf24, C11orf96, C1orf198, C1orf50, C2CD3, CACNA2D1, CADM1, CADPS, CALD1, CALHM5, CALM2, CAMK2G, CAP2, CAPRIN2, CARD19, CARMIL1, CASK, CBS, CCDC152, CCDC50, CCDC81, CCDC92, CCM2, CCN2, CCN4, CCZ1B, CD2AP, CD2BP2, CD58, CDC42BPB, CDH2, CDK15, CDK6, CDKL5, CDYL2, CENPV, CEP104, CERCAM, CFL2, CHIC2, CHPF, CHST15, CHST3, CHSY1, CHSY3, CIAO2B, CILK1, CITED2, CLOCK, CLSTN1, CLTB, CMTM4, CNN1, CNST, COBLL1, COG1, COG2, COL11A1, COL12A1, COL4A1, COL4A2, COL5A1, COL5A2, COMMD7, COPG1, COPZ2, COX17, COX20, COX7B, COXFA4, CRACR2A, CREB3L1, CRPPA, CSNK1E, CTDSPL, CYB5R2, CYCS, DAP, DBNDD2, DCAF4, DCLK2, DCTN6, DCUN1D3, DDA1, DESI1, DGKI, DIP2C, DLC1, DLGAP4, DMD, DNAJB4, DNAJB6, DNAJC6, DOCK1, DOP1B, DORIP1, DSG2, DSP, DSTN, DUSP10, DVL3, DZIP3, E2F3, ECM2, ECPAS, EDEM1, EDIL3, EDN1, EEF1E1, EHD3, EIF1AD, EIF2B4, EIF2D, EIF3F, ELOA, ENAH, ENC1, ENPEP, ENTPD5, EPDR1, ERCC2, ERN1, ERRFI1, ETS1, ETV6, EVA1A, EVI5, F2R, F2RL2, FAAP100, FAIM, FAM171A1, FAM174A, FAM89B, FAR2, FAT1, FAXC, FBN2, FBXL5, FBXO3, FCF1, FGF1, FIG4, FLI1, FLNA, FMN1, FNDC1, FNDC10, FOXD1, FRMD4A, FRMD6, FSTL3, FTSJ1, FXR2, FZD2, FZD4, FZD7, GAB2, GABPB1, GADD45A, GALK2, GALNT10, GASK1B, GATA6, GCC1, GCLC, GCNT4, GDF15, GFRA1, GFUS, GGCT, GMPR2, GNAI2, GNB5, GOLGA5, GOLPH3, GORASP2, GPR141, GPR176, GREM1, GRIK2, GRK2, GSTM3, GTF2E1, GTPBP1, GTPBP2, GYG2, H2AJ, HACD2, HAX1, HCLS1, HCN2, HDIP1, HECW1, HENMT1, HIBADH, HIVEP1, HK2, HLA-B, HLA-G, HMBOX1, HMG20B, HMGXB3, HNMT, HSBP1, HSPB8, HUNK, HYI, IDH2, IER3, IFFO2, IFNGR2, IGF2BP2, IGFBP7, IKBIP, ILK, IMPDH1, INHBA, INPP5F, IRX3, ITGA11, ITGA4, ITGA5, ITGA8, ITM2C, JMJD6, JPH2, JUND, KAT2A, KCNE4, KCNG1, KCNH1, KCNK6, KCTD1, KCTD13, KCTD15, KCTD20, KDELR3, KDM4A, KDM5B, KIAA1549L, KIF26B, KLF12, KLF2, KLHDC3, KLHL7, KRT18, KRT19, KRTAP1-1, KRTAP1-4, KRTAP1-5, KRTAP2-1, KRTAP2-2, KRTAP2-3, KRTAP4-12, KRTAP4-8, KRTAP5-4, KRTAP9-9, L3MBTL4, LAMA1, LAMC1, LASP1, LATS2, LEMD2, LIMK2, LIMS1, LIMS2, LIN7B, LMO7, LRRC8A, LYPLA1, MACROH2A2, MAFK, MAGED2, MAGI2, MAMLD1, MAP1S, MAP2K3, MAPRE3, MED27, MEIS1, MEIS3, METTL22, METTL5, MEX3B, MFAP2, MFAP3L, MGA, MGAT5, MICAL2, MICALL1, MICU3, MIEF1, MINAR1, MMP16, MOCOS, MORC2, MOSPD2, MPC2, MPP1, MRAS, MRPS18C, MRPS23, MRPS24, MRPS28, MRS2, MSRB3, MTMR2, MYDGF, MYH9, MYL9, NAA10, NABP1, NALF1, NAT1, NAV3, NDFIP2, NDUFA12, NDUFA5, NDUFA8, NDUFAF4, NDUFB4, NDUFS2, NDUFS4, NEDD9, NEK7, NET1, NEXN, NF2, NFYC, NKIRAS2, NLRP10, NLRX1, NMD3, NMNAT2, NPAS1, NPRL2, NRIP1, NRXN3, NT5C2, NTF3, NTM, NUAK1, NUTF2, NXN, OGFOD1, OLA1, OR52I1, OSTM1, OTUD1, OXTR, P3H1, P3H4, P4HA1, P4HA2, PALLD, PALMD, PAPSS2, PAWR, PCBP4, PCCA, PCGF5, PDCD1LG2, PDCL3, PDE12, PDGFRB, PDK1, PDLIM1, PDLIM5, PDLIM7, PDP2, PEDS1-UBE2V1, PEG10, PELI2, PFKFB2, PFN2, PGGT1B, PGLS, PGM1, PHKB, PHLDA2, PHTF2, PIGL, PIGS, PIP4K2C, PKD2, PLAAT3, PLOD2, PLPP4, PLXDC2, PMS2, POP5, PORCN, POSTN, PPDPF, PPFIBP2, PPME1, PPP1R18, PPP1R37, PPP3CC, PRDX6, PRIM2, PRKACB, PRKAR1B, PRKAR2B, PRKD1, PRKG1, PRR5L, PRSS23, PSTPIP2, PTBP3, PTCD3, PTPRF, PTPRK, PTRHD1, PTS, PTTG1IP, PXDC1, PYCR1, PYGB, RAB31, RABAC1, RABGGTA, RAET1L, RAI1, RAI14, RAPH1, RARRES2, RASGRF2, RASGRP1, RASSF3, RBM24, RBPMS, RC3H2, RCC2, REEP3, REST, RFLNB, RGS7, RHOB, RHOT2, RNF144B, RNF150, RNF180, RNF216, RNF41, RNPEP, RP9, RPS27L, RUSC2, S100A16, SALL1, SATB1, SAXO6, SBDS, SCARF2, SCG5, SCRN1, SDAD1, SDC2, SEC23B, SEC24A, SEC24D, SELENOS, SELPLG, SENP5, SERINC2, SERPINH1, SESN2, SFRP2, SFXN1, SGCE, SGPP1, SH2B3, SH3GLB1, SH3RF1, SIAH1, SIDT2, SINHCAF, SIPA1L3, SKIC8, SLC1A4, SLC20A2, SLC24A3, SLC29A3, SLC2A1, SLC2A6, SLC31A1, SLC31A2, SLC35A3, SLC39A13, SLC44A2, SLC7A6, SMIM10, SMURF1, SMURF2, SMYD2, SNAI2, SNAP23, SNRPA1, SNTB1, SNU13, SNX12, SORBS3, SORCS2, SORT1, SOX13, SPATS2, SPATS2L, SPECC1, SPOPL, SPRYD3, SPTLC2, SRA1, SSTR1, SSX4B, ST3GAL1, ST3GAL5, STAT4, SULF2, SYNC, SYNGR2, SYT15, TADA2A, TAGLN, TANC1, TANC2, TAS2R4, TBC1D10A, TBC1D2, TCEAL4, TCEAL6, TDG, TENM3, TENM4, TES, TFAP2A, TGFB1I1, TGFBRAP1, THAP5, THBS1, THBS2, TIAM1, TIMM8B, TIPARP, TJP1, TLE4, TLE5, TLR4, TMEM108, TMEM11, TMEM117, TMEM126A, TMEM167A, TMEM169, TMEM214, TMEM45A, TNFRSF12A, TNFRSF19, TNFRSF21, TNFSF4, TNIP1, TOM1, TOMM40, TOX2, TP53I13, TPD52L1, TPM2, TRAF4, TRAF5, TRAF7, TRIM32, TRIM39-RPP21, TRMT44, TSC22D3, TSPAN18, TSPAN9, TSPO, TSPYL4, TSR3, TUFT1, TVP23B, TXNIP, U2AF2, UBALD1, UBE2Q1, UBE2V2, UBL3, UCHL1, UGCG, ULBP2, UNC5B, UPP1, UQCC5, UQCR10, UQCRC1, URM1, USB1, VAMP8, VASP, VEGFC, VLDLR, VPS37A, VPS72, VSNL1, WASF1, WDR1, WDR18, WDR41, WNT5A, WNT5B, WWC2, WWC3, XYLT1, ZCCHC10, ZDHHC1, ZDHHC17, ZFP69B, ZKSCAN7, ZNF132, ZNF23, ZNF280B, ZNF284, ZNF410, ZNF484, ZNF486, ZNF526, ZNHIT1, ZNRD2, ZSWIM6

Column: 41467_2024_45308_MOESM4_ESM.xlsx-TFs_in_CAFs-TFs_Co-TFs_in_CAFs_UP
Genes (85): ANKRD1, BBX, CASK, CDYL2, CITED2, CLOCK, CREB3L1, DVL3, E2F3, ERCC2, ERN1, ETS1, ETV6, FLI1, FLNA, FOXD1, GABPB1, GATA6, GTF2E1, HCLS1, HIVEP1, HMBOX1, HMG20B, HMGXB3, HSBP1, ILK, IRX3, JMJD6, JUND, KAT2A, KCTD1, KDM4A, KDM5B, KLF12, KLF2, L3MBTL4, MACROH2A2, MAFK, MED27, MEIS1, MEIS3, MGA, NFYC, NPAS1, NRIP1, PAWR, PCGF5, PDLIM1, RAI1, RBPMS, REST, SALL1, SATB1, SKIC8, SMURF1, SMURF2, SMYD2, SNAI2, SOX13, SRA1, SSX4B, STAT4, TADA2A, TCEAL4, TDG, TFAP2A, TGFB1I1, THAP5, TLE4, TLE5, TNIP1, TOX2, TRIM32, TSC22D3, TXNIP, ZFP69B, ZKSCAN7, ZNF132, ZNF23, ZNF280B, ZNF284, ZNF410, ZNF484, ZNF486, ZNF526

Column: 41467_2024_45308_MOESM4_ESM.xlsx-TFs_in_shAR_UP-shAR_UP
Genes (593): ABCA1, ABTB2, ACKR3, ACKR4, ACTC1, ADA, ADAM12, ADAMTS5, ADAP1, ADCY4, ADGRG6, ADORA1, AGL, AHNAK2, AKR1B1, AKR1B10, AKR1C3, ALDH5A1, ALPL, ALS2CL, ANGPTL1, ANGPTL4, ANKEF1, ANKRD1, ANKRD26, ANKRD46, ANO3, ANOS1, APLP1, APOL1, APOL2, APOL3, APOL6, AQP1, ARHGAP27, ARHGAP28, ARHGAP42, ARHGEF3, ARVCF, ASB5, ASPN, ATP13A3, ATP2A3, ATP6V1G1, ATP7B, ATP8A1, B2M, B3GNT5, BAMBI, BATF2, BHLHE40, BIRC3, BLOC1S2, BMF, BMP6, BRINP1, BTG2, BTN3A3, C12orf56, C1QTNF1, C1RL, C1S, C3, C4orf33, CAB39L, CACNA1H, CAPS2, CCDC102B, CCDC68, CCDC69, CCN5, CCPG1, CCT6B, CD14, CD2AP, CDA, CDC42EP5, CDK6, CDKN1C, CDKN2B, CDO1, CELSR1, CEMIP2, CFAP44, CGNL1, CH25H, CHIC1, CHST11, CIMAP1B, CKB, CLCN5, CLDN1, CLGN, CLIC3, CLIP4, CLN8, CLU, CMPK1, COMP, COXFA4L3, CPA4, CPNE7, CPNE8, CRABP2, CREB5, CREG1, CRIP2, CRLF1, CTSH, CTSS, CXADR, CXCL1, CXCL10, CXCL2, CXCL5, CYFIP2, CYP1B1, CYP4V2, CYP7B1, DAAM1, DBP, DCBLD1, DCP2, DDR1, DDX60, DDX60L, DENND1B, DEPTOR, DHX58, DIO2, DNAI4, DNAJB9, DNER, DORIP1, DPY19L2, DRAM1, DTX3L, DUSP16, DUSP3, DYNC2LI1, DYNLT3, DYSF, EDIL3, EEF1A2, EFHD1, EGFL7, ELFN2, ENC1, ENO3, ENPP4, ENTPD7, EOGT, EPB41, EPHB2, EPPK1, EPS8L2, EPSTI1, ERO1B, ESM1, F2RL1, FAAH, FABP3, FAM234B, FAM3C, FANK1, FAS, FBXO2, FBXO32, FBXO6, FDXR, FGF1, FGF13, FGF14, FGF2, FLRT3, FMNL1, FOLR3, FSD1L, FUCA1, FZD3, FZD5, FZD6, GABARAPL1, GALNT12, GALNT16, GALNT5, GASK1B, GATA6, GBP1, GBP2, GBP3, GBP4, GCA, GDF15, GDF6, GFRA1, GHR, GJA1, GLRB, GMPR, GOPC, GPC6, GPNMB, GPR155, GPR173, GPR180, GPRC5A, GPRC5C, GPX3, GRIP1, GSKIP, GUCY1A2, GXYLT1, GXYLT2, HDX, HEATR5A, HECTD2, HELZ2, HERC5, HERC6, HES4, HES6, HEY1, HFE, HHAT, HINT3, HLA-A, HLA-B, HLA-C, HLA-E, HLA-F, HMCN1, HMGCS1, HOXB2, HSD17B14, HSD3B7, HSPA4L, HSPB8, ICAM1, ICOSLG, IER3, IFI35, IFI44, IFI44L, IFI6, IFIH1, IFIT1, IFIT2, IFIT3, IFIT5, IFNGR1, IGFBP5, IL15RA, IL1A, IL1B, IL32, IL6, IL7, INA, INHBA, INHBB, IPMK, IRAK2, ISG15, ITGAV, ITPKB, ITPR1, ITPR2, KANK4, KAZALD1, KBTBD8, KCNH1, KCNJ12, KCNJ6, KCNK15, KCNMB4, KIF21A, KIF26B, KLF4, KLHL13, KLHL24, KLHL28, KNDC1, KRT18, KRT7, KRT81, KRT86, KYNU, L1TD1, LAMA3, LAMC2, LAP3, LCA5L, LCP1, LDLRAD4, LGALS3BP, LGALSL, LIF, LIG4, LIPG, LPAR6, LRP1B, LRRC1, LRRC15, LRRC17, LUM, LURAP1L, LY6E, LYN, LYPD3, MAMDC2, MAN2A1, MAP3K2, MAP7, MAP7D2, MAP9, MBP, MCTP1, MFAP3L, MFAP4, MFAP5, MGARP, MGP, MGST2, MMP10, MMP12, MMP15, MMP3, MN1, MOSPD2, MOV10L1, MSMO1, MX1, MYD88, MYORG, NALCN, NAMPT, NAP1L3, NBEAL1, NCAM2, NCF2, NEBL, NEFL, NEK1, NEK7, NFE2L3, NFKBIZ, NINJ1, NIPAL4, NMI, NOTUM, NPL, NPTX1, NPTXR, NRBF2, NRCAM, NTN4, NUDT14, OCIAD2, OLR1, OPCML, ORAI3, OSTM1, P2RX5, P4HA3, PABPC4L, PALMD, PAPPA, PARP10, PARP12, PARP14, PARP8, PARP9, PCDH7, PCDH9, PCMTD1, PCSK5, PDPN, PGAP1, PGF, PGM2L1, PI16, PLA2G4C, PLAAT4, PLAC8, PLD1, PLEK2, PLEKHA1, PLEKHG1, PLEKHN1, PLK2, PLOD2, PLS1, PLSCR1, PLSCR4, PLXDC2, PLXNC1, PMEPA1, POSTN, PPM1H, PPM1K, PPP1R14C, PPP1R3C, PPP1R9A, PPP4R2, PRR5L, PSMB10, PSMB8, PSMB9, PTGFR, PTGFRN, PTGIR, PTHLH, PTPN3, PWWP2B, PXYLP1, QPCT, QPRT, RAB27B, RAB3IP, RAD9B, RASD1, RASEF, RASSF2, RASSF7, RBKS, RENBP, RET, RETREG1, RFLNA, RHOJ, RIGI, RIPK4, RNF112, RNF213, ROS1, RRAD, RRAGD, RRM2B, RTN4R, RTP4, S100A4, SAMD5, SAMD9, SAMD9L, SAMHD1, SAT1, SATB1, SCAF11, SCARB1, SCD, SCG2, SELENOM, SELPLG, SEMA3C, SEMA5A, SERPINE2, SERPINI1, SESN3, SFR1, SFRP1, SFRP2, SGK3, SH3BGRL, SH3RF2, SHC3, SHFL, SHISAL1, SHTN1, SLC12A7, SLC15A3, SLC16A4, SLC17A5, SLC22A23, SLC26A2, SLC27A2, SLC29A4, SLC2A12, SLC2A13, SLC30A7, SLC35A3, SLC39A8, SLC41A2, SLC46A3, SLC47A1, SLITRK6, SNCG, SOD2, SORCS2, SOX4, SP100, SP110, SPATA18, SPON2, SQSTM1, SRPX2, SRRM3, SSC5D, STAT1, STAT4, STK38L, STMN3, STXBP3, SULF2, SVIP, SYNGR2, SYT14, SYT15, TAP1, TBC1D19, TBC1D8B, TCIM, TCN2, TENM4, TGFB2, TGFBI, TGFBR1, TGM1, TGM2, THEMIS2, THSD1, TIAM1, TIGAR, TLCD1, TLCD4, TLL2, TLR3, TLR4, TLR6, TM7SF2, TMEM132B, TMEM135, TMEM140, TMEM144, TMEM150C, TMEM170B, TMEM217, TNFAIP2, TNFAIP6, TNFAIP8, TNFRSF10A, TNFRSF10C, TNFSF4, TNFSF9, TNNT1, TP53I3, TP53INP1, TPD52, TPD52L1, TPK1, TRANK1, TRIB2, TRIM21, TRIM22, TRIM23, TRIM29, TRIM47, TRIM69, TSPAN11, TSPAN2, TSPAN33, TUBA4A, TUFT1, TXNIP, TYMP, UBA7, UBE2L6, ULBP2, USP18, VWA5A, WNT2, XAF1, YOD1, ZBTB20, ZC3H12A, ZC3H12B, ZC3HAV1, ZMAT3, ZNF107, ZNF221, ZNF253, ZNF254, ZNF396, ZNF404, ZNF525, ZNF626, ZNF678, ZNF680, ZNF721, ZNF737, ZNF790, ZNFX1, ZSCAN31

Column: 41467_2024_45308_MOESM4_ESM.xlsx-TFs_in_shAR_UP-TFs_Co-TFs_in_shAR_UP
Genes (56): ANKRD1, BATF2, BHLHE40, BTN3A3, CDKN1C, CLU, CREB5, CREG1, DBP, FGF2, GATA6, GRIP1, HDX, HELZ2, HES4, HES6, HEY1, HOXB2, KLF4, NFE2L3, NFKBIZ, NMI, NRBF2, PARP10, PARP12, PARP14, PARP9, PLSCR1, RASD1, SATB1, SFR1, SOX4, SP100, SP110, SQSTM1, STAT1, STAT4, TRIM22, TRIM29, TXNIP, ZBTB20, ZNF107, ZNF221, ZNF253, ZNF254, ZNF396, ZNF404, ZNF525, ZNF626, ZNF678, ZNF680, ZNF721, ZNF737, ZNF790, ZNFX1, ZSCAN31

Column: 41467_2024_45308_MOESM4_ESM.xlsx-TFs_in_shCSL_UP-shCSL_UP
Genes (141): ABCG2, ABTB3, ADAM19, ADAMTS4, ALDH2, ALDH5A1, ANGPTL4, ANKRD1, ANO3, ARHGDIB, ARSI, ATOH8, ATP13A2, ATP6V1G2, B3GNT5, BDNF, BEST3, CABP1, CARD9, CCL5, CCL7, CD163L1, CD74, CENPV, CHRNA9, CLDN1, CMPK2, COXFA4L3, CPA4, CTSS, CXCL8, DCBLD1, DNER, DYSF, EGF, ENC1, EPSTI1, F2RL1, FCRLA, FCRLB, FZD8, GALNTL6, GBP4, GBP5, GCH1, GLI2, GPR156, GPR173, HBEGF, HERC5, HES1, HES4, HEY1, HLA-B, HLA-DPA1, HLA-DRB1, HLA-F, HOXB9, HSPB8, ID3, IER3, IFI27, IFI44L, IL11, IL1B, INHBA, INSYN2B, ITGB3, KANK4, KCNS1, KIAA0040, KRT18, KRT7, KRTAP2-3, LAPTM5, LAT2, LRRC17, LRRC61, LZTS1, MAPK13, MDK, MEI1, MLLT11, MPP2, MPZL3, MT1X, MX1, MYH15, NCF2, NEFL, NEFM, NIPAL1, NRG1, OAS1, OCIAD2, OSBPL7, OTOF, PAK3, PCDH9, PFKFB4, PIK3C2B, PKIA, PLCXD1, PLEK2, PLPP4, PMAIP1, PPFIA3, PRAG1, PRPS1, PRR5L, RAB20, RASD2, RHOB, RNFT2, RPS6KA1, RRAGD, RSAD2, SAMD11, SCAND3, SCG5, SCN2A, SEMA7A, SHC4, SIK1, SINHCAF, SLC17A9, SPHK1, SSX2IP, TCIM, TFPI2, TGFA, TMEM132A, TMEM52, TNFSF13B, TRIM14, TRIM29, TSC22D3, TSPAN13, VMO1, ZFP92, ZNF185

Column: 41467_2024_45308_MOESM4_ESM.xlsx-TFs_in_shCSL_UP-shCSL_UP_1
Genes (88): ANKRD1, ATOH8, BATF2, BHLHE40, BNC1, BRIP1, CASZ1, CDK5R1, CHD7, CIITA, DACT1, DAPK3, DLX2, DLX3, DPF1, E2F7, EAF2, ETV1, ETV7, FOXD1, FRK, GLI2, HELZ2, HES1, HES4, HEY1, HIVEP3, HMOX1, HOXB9, ID1, ID3, ID4, KLF2, KLF7, LCOR, LEF1, LOXL3, LZTS1, MAFB, MTF2, MYCBP, NFE2L3, NKX3-1, NOD2, NOTCH4, NPAS1, NR6A1, NRG1, PAX6, PELI1, PPARGC1B, RASD1, RCOR2, SACK1G, SAMD11, SIX1, SMAD3, SNAI1, SNAI2, SOX13, SOX4, SOX9, SP6, SRA1, ST18, TBX3, TDG, TOX2, TRIB1, TRIM29, TRIM6, TSC22D3, YY2, ZFP69B, ZFP92, ZNF215, ZNF235, ZNF280B, ZNF311, ZNF391, ZNF536, ZNF580, ZNF622, ZNF697, ZNF711, ZNF783, ZNF793, ZNF860

Column: 41467_2024_45308_MOESM4_ESM.xlsx-TFs_in_shCSL_UP-Unnamed_8
Genes (648): AACS, ABCB1, ABCB9, ABRACL, ACLY, ACOT11, ACOT7, ACP5, ACP6, ACP7, ACTR3C, ADCY10, ADCY5, ADCYAP1R1, ADD2, ADGRG6, ADTRP, AFAP1L2, AGER, AGMAT, AGPAT5, AKR1B10, ALAS1, AMH, ANGPTL6, ANKRD45, ANOS1, AOC2, AP1M2, APBA2, APLP1, APOE, AQP11, AQP3, ARFGAP1, ARHGAP30, ARL6IP1, ASPHD1, ASPHD2, ATG4D, ATP1A3, ATP6V0B, ATP6V1G1, ATP7B, ATP8A1, ATP8A2, B3GALNT1, B3GAT2, B4GALNT3, B4GALT3, BAK1, BANK1, BATF2, BCAT1, BCL2L2-PABPN1, BDKRB1, BHLHE40, BID, BMPR1B, BNC1, BOLA2B, BOLA3, BRIP1, BST2, C10orf90, C12orf60, C12orf76, C19orf25, C5AR1, C5AR2, C9orf153, CA13, CACNA1A, CALB1, CARD14, CASP4, CASZ1, CCDC184, CCL28, CCNB3, CCND3, CD22, CD274, CD2AP, CDC14A, CDC34, CDCP1, CDH20, CDH24, CDH4, CDK5R1, CDKL2, CDKN2B, CDS1, CELSR1, CELSR2, CEND1, CERS5, CFAP20DC, CFAP46, CFH, CFI, CHAC2, CHD7, CHGB, CHI3L2, CHMP4C, CIB2, CIITA, CISH, CKMT2, CLCN4, CLDN4, CLMB, CNDP2, CNGA3, COL27A1, COL4A1, COL4A2, COL5A3, COTL1, CSF1R, CSGALNACT1, CSMD2, CSRP2, CXCL2, CXCL5, CYB561D2, CYRIB, DACT1, DAPK3, DBNDD2, DCBLD2, DDN, DDO, DDR1, DDT, DDTL, DEF6, DEPDC1B, DIRAS3, DLX2, DLX3, DNAH3, DOK3, DOK7, DONSON, DPF1, DPY19L2, DPYSL4, DRP2, DTX4, DUS1L, DYNC1I1, DYNLT1, E2F7, EAF2, ECE2, EDNRA, EGFLAM, EGLN3, EIF4EBP1, ELOVL7, EMCN, ENO2, ENPEP, ENTPD6, ENTREP2, EOLA2, EPHA3, EPHA4, EPHB1, EPHB2, EPHX2, EPHX4, ERRFI1, ESM1, ESYT3, ETV1, ETV7, EVA1A, EXTL1, F11R, FABP5, FAM131C, FAM133A, FAM13C, FAM219A, FAM221A, FAM234B, FAM241B, FAM50B, FAT3, FCER1G, FGFBP3, FILIP1, FILIP1L, FJX1, FLVCR1, FOXD1, FPR1, FRK, FRMD4A, FRMD4B, FRMPD3, FRZB, FSD1, FURIN, FZD3, GAB3, GABRA5, GAL, GALE, GALNT18, GALNT3, GALNT6, GAR1, GCA, GCAT, GDF6, GIPR, GMFG, GNA15, GNG2, GPLD1, GPR157, GPR3, GPRC5A, GPRC5C, GPSM3, GREB1, GRM4, GSTO2, GUCY1A1, HAL, HELZ2, HERC6, HILPDA, HIVEP3, HLA-DMA, HLA-DMB, HLA-DPB1, HLA-DRA, HLA-DRB5, HMOX1, HMOX2, HOMER1, ICAM1, ICAM5, ICOSLG, ID1, ID4, IFI27L1, IFI44, IFI6, IGSF5, IL12A, IL13RA2, IL21R, IL32, INPP5D, INSIG1, IPPK, ISG15, ITGA5, ITPR1, ITPR2, JAKMIP3, JPT1, KBTBD8, KCNC4, KCNK1, KCNT2, KCNU1, KCTD14, KDR, KIAA1755, KIF21A, KIF21B, KLF2, KLF7, KRABD1, KRT86, KYNU, L1CAM, LAMA1, LAMB3, LASP1NB, LBR, LCE1E, LCOR, LCTL, LDHD, LDLRAD4, LEF1, LETM2, LGALS3BP, LGI2, LIF, LIMD2, LIMK2, LIN7B, LIPH, LMBR1L, LMTK3, LOXL3, LRRC1, LSM11, LYPLA2, MAFB, MAGEH1, MALL, MAP3K11, MAP3K9, MAP6D1, MAPK12, MAPK8IP2, MARCKSL1, MARS2, MAST1, MATCAP1, MATN2, MATN3, MC1R, MCAM, MCF2L2, MCHR1, MCOLN2, MET, METRN, MEX3B, MFSD2A, MGAM, MICA, MICAL2, MID2, MIGA1, MLKL, MLPH, MMP10, MMP16, MMP25, MMP3, MOB3B, MPP4, MPZ, MRPL12, MRPS24, MSMO1, MT-ATP8, MT-ND1, MT-ND2, MT-ND5, MT-ND6, MT1F, MT1M, MTF2, MTFP1, MTG1, MTHFD2L, MUC12, MX2, MYCBP, MYO1F, MYO3B, MYO5C, MYOZ3, NAP1L3, NAP1L5, NCEH1, NDRG4, NDUFS7, NECTIN2, NECTIN4, NEFH, NFE2L3, NHSL2, NIM1K, NKAPL, NKPD1, NKX3-1, NOCT, NOD2, NOLC1, NOS3, NOSTRIN, NOTCH4, NOX4, NPAS1, NPC1, NR6A1, NRIP3, NTNG1, NUDT14, NXNL2, NXPE3, OAS2, OAS3, OCLN, OTOGL, OTULINL, OXTR, P2RX5, P2RY11, P3H2, PAFAH1B3, PANX2, PAQR3, PAX6, PCDH19, PCDHA10, PCSK7, PCTP, PDK3, PDXP, PEDS1, PELI1, PELO, PERM1, PGM2, PIGH, PIP4K2C, PLCXD2, PLEKHA2, PLEKHA6, PLEKHA7, PLEKHB2, PLEKHG4B, PLEKHJ1, PLEKHN1, PLLP, PM20D2, PMPCA, PNP, POGLUT1, POLR3A, POLR3G, POM121, POM121C, POMC, POPDC3, PPARGC1B, PPIF, PPM1H, PPME1, PPP1R2B, PPP2R2B, PRELID1, PREX1, PRMT2IP, PROB1, PRR19, PRSS3, PSORS1C1, PSTPIP2, PTGES3L, PTH1R, PTPRB, PTPRF, PTPRN, QDPR, RAB26, RAB27B, RAB39B, RAB3IP, RAB42, RAD9A, RALA, RAP1GAP2, RASD1, RASL10B, RCOR2, REC8, RELN, RELT, RGS20, RGS4, RHEBL1, RIT1, RNF122, RNF128, RNF207, ROBO4, RPIA, RPL17, RRS1, RTL9, RTN4R, RTTN, S1PR1, SACK1G, SAMHD1, SARDH, SARS2, SAT1, SAXO4, SCLY, SCML2, SDK2, SDSL, SEC61G, SEMA3E, SEMA4F, SERP1, SERPINB9, SERPINE1, SEZ6L2, SFXN1, SGPL1, SH3BP5L, SH3RF2, SH3TC2, SHC2, SHROOM4, SIX1, SLC10A7, SLC12A7, SLC12A8, SLC16A4, SLC18B1, SLC19A2, SLC20A1, SLC25A21, SLC25A22, SLC26A4, SLC2A14, SLC31A1, SLC35F2, SLC37A1, SLC37A2, SLC38A5, SLC45A1, SLC45A3, SLC46A1, SLC68A1, SLC6A17, SLC9A1, SLCO5A1, SLFNL1, SMAD3, SMIM10, SMS, SNAI1, SNAI2, SNCAIP, SNCG, SNX10, SNX22, SOAT2, SOX13, SOX4, SOX9, SP6, SPAG1, SPAG17, SPAG4, SPOCD1, SPRY4, SPRYD7, SPX, SRA1, SRGN, SSR3, SSTR1, ST18, ST3GAL5, ST3GAL6, STARD4, STK26, STRA6, STRIP2, STXBP2, SUSD4, SYNGR2, SYP, SYTL3, TBX3, TCAF2, TCAP, TDG, TDO2, TEK, TENM4, TGM2, THEMIS2, TIMM23B, TJP2, TLCD3A, TLCD4, TLL2, TLR2, TMC7, TMEM100, TMEM106A, TMEM154, TMEM177, TMEM208, TMOD2, TNFAIP6, TNFSF15, TOMM40, TOR2A, TOX2, TP53I3, TPD52, TPM1, TRABD2A, TRAPPC14, TRIB1, TRIM36, TRIM55, TRIM6, TRNP1, TRPV2, TSPAN12, TSPAN2, TTC39A, TXNDC17, TXNL4B, UBASH3B, UBE2O, ULK3, USP18, VAT1L, VDAC1, VSTM5, WFIKKN1, WNK4, WNT10B, XYLT1, YDJC, YOD1, YRDC, YY2, ZFP69B, ZNF215, ZNF235, ZNF280B, ZNF311, ZNF391, ZNF536, ZNF580, ZNF622, ZNF697, ZNF711, ZNF783, ZNF793, ZNF860

Column: 41467_2024_45308_MOESM4_ESM.xlsx-TFs_in_CAFs_treated_with_JQ1_DN-JQ1_DN
Genes (304): ACKR4, ACOX2, ACSL5, ACTA2, ACVRL1, ADAM12, ADAMTS10, ADM2, ADRA1D, AFF3, ALDH1B1, ANGPT1, ANGPTL1, ANKFN1, ANKRD1, ANKRD35, ANLN, APOBEC3B, APOL4, ARHGAP11A, ARHGAP11B, ARHGDIB, ARNT2, ASPM, ASPN, AURKA, B3GALT2, BAALC, BAIAP2L2, BCAT1, BHLHE41, BIRC5, BRIP1, BUB1, BUB1B, C1QTNF6, C8orf34, CADPS, CAMK1D, CC2D2A, CCDC81, CCN4, CCNA2, CCNB1, CCNB2, CD163L1, CDC20, CDC25C, CDC42EP5, CDCA3, CDCA8, CELF2, CEMIP, CENPA, CENPF, CENPK, CENPW, CEP152, CEP55, CHRM2, CIART, CIT, CKAP2L, CMKLR2, CMPK2, CNN1, COL24A1, CRYAB, CSDC2, CSF2RB, CSPG4, CTHRC1, CTNND2, CTSS, CXCL1, CXCL6, DAB1, DEPDC1, DIAPH3, DIO2, DLGAP1, DLGAP5, DOCK2, DRD1, EDA2R, ELFN1, ELN, EPB41L4B, EPSTI1, ERMN, ESM1, ESPL1, ESR1, EVA1A, EXTL1, FAM180A, FANCD2, FBLIM1, FCMR, FES, FGF1, FMN1, FMNL1, FOXM1, FRMPD3, FST, GAL3ST4, GALNT15, GALNT5, GBP1, GDF5, GIPC2, GPR68, GREM2, GRIN2A, GTSE1, GYPC, HAS2, HMMR, HSPB3, HSPB7, HUNK, ICAM1, IFI44L, IGDCC4, IGFBP3, IL17RE, IL21R, IL24, IL32, IL7R, INHBA, INMT, INSYN2B, IQGAP3, IRAG1, ITPKB, JPH2, KBTBD11, KCNJ15, KCNJ6, KCNK2, KCNN4, KCNQ3, KCNS2, KCTD15, KCTD16, KCTD4, KIF14, KIF18B, KIF20A, KIF23, KIF2C, KIF4A, KIF4B, KIFC1, KNL1, KRT19, KRT34, KRT7, KRT80, KRTAP1-5, LGALS9, LGR5, LMNB1, LRRC2, LYPD6B, MACROH2A2, MALL, MANSC1, MAP3K7CL, MAP7D2, MAPK13, MBP, ME3, MFAP2, MKI67, MLKL, MND1, MTFR2, MXRA5, MYBL2, MYO7B, MYOCD, MYPN, NAV3, NDC80, NEFM, NEK2, NEXN, NHSL2, NOX4, NPR3, NREP, NRG1, NTRK3, NUF2, NUPR1, OAS1, OAS2, OAS3, OXTR, PADI2, PALM2AKAP2, PALMD, PCLAF, PDCD1LG2, PDE1A, PGF, PHACTR1, PIMREG, PLD6, PLEKHG4, PLK1, PLXNA4, POU2F2, PRC1, PRDM1, PRLR, PRR11, PTCHD4, PTGIR, PTPRB, PTPRQ, RAB3IL1, RAD51AP1, RASSF2, RASSF9, RFLNA, RFX8, RGN, RGS11, RGS4, RGS7, RHOJ, ROBO4, RSPO3, SAMD11, SASS6, SCG5, SEMA3A, SERPINB2, SERPINB7, SGCD, SGCG, SH2D5, SH3TC2, SHCBP1, SHROOM3, SLC17A9, SLC38A5, SLC43A3, SLC7A8, SLITRK1, SMIM43, SNCG, SOCS2, SORBS2, SPAG5, SPATA18, SPC24, SPC25, SPMIP4, SPOCD1, STYK1, SULF1, SYNE1, SYNPO2, TCEA3, TCF7, TEK, TENM2, TGM1, THBD, TK1, TLR3, TM4SF1, TM4SF20, TMEM121, TNC, TNFAIP3, TNFRSF11B, TNFSF4, TOX, TPD52L1, TPX2, TRIM22, TRIP13, TROAP, TRPV2, TSPAN10, TSPAN18, TSPAN2, TTK, TYMP, TYMS, UBE2C, USP43, VEPH1, VIT, WNT2, XAF1, XDH, ZNF532

Column: 41467_2024_45308_MOESM4_ESM.xlsx-TFs_in_CAFs_treated_with_JQ1_DN-TFs_Co-TFs_in_JQ1_DN
Genes (31): AFF3, ANKRD1, ARNT2, BHLHE41, BIRC5, BRIP1, CCNA2, CENPA, CENPF, CSDC2, CTNND2, DEPDC1, ESR1, FOXM1, LGALS9, MACROH2A2, MYBL2, MYOCD, NRG1, PADI2, PLK1, POU2F2, PRDM1, RFX8, SAMD11, TCF7, TENM2, TOX, TRIM22, TRIP13, ZNF532

Column: 41467_2024_45308_MOESM5_ESM.xlsx-shANKRD1_Down-Gene_Symbol; 41467_2024_45308_MOESM13_ESM.xlsx-4a-Figure_4a
Genes (864): AAGAB, ABCA2, ABR, ACACA, ACAD10, ACBD5, ACO1, ACOX1, ACP2, ACTA2, ACTB, ACTC1, ACTG1, ACTN4, ADA2, ADAM10, ADAMTS1, ADAMTS12, ADAMTS2, ADAMTS5, ADAMTS7, ADAMTSL4, ADAMTSL5, ADCY6, ADD1, ADH5, ADPRH, AGO1, AGPAT1, AHCYL1, AHNAK, AIG1, AJUBA, AK1, AKT1S1, AKT2, ALDH18A1, ALDH1B1, ALDH3B1, ALG14, ALPK2, AMACR, AMOTL2, ANAPC15, ANK2, ANKRD1, ANKRD13A, ANKS1A, ANO10, ANO2, ANXA11, ANXA6, AP2M1, APBB1, APH1B, APMAP, APPL2, ARAF, ARB2A, ARF6, ARHGAP1, ARHGAP17, ARHGAP23, ARHGEF17, ARHGEF6, ARL15, ARL4C, ARL4D, ARMCX2, ARMCX3, ARNT, ARNT2, ARSA, ARSB, ARSD, ASL, ATF6B, ATF7IP, ATG2A, ATOH8, ATP10A, ATP2B4, ATP8B2, B3GALNT2, B3GLCT, B3GNT2, B4GALT2, BACE1, BACE2, BAHD1, BAIAP2L1, BAMBI, BBS1, BCL2L14, BCL2L2, BEX1, BLID, BLMH, BLTP2, BMPER, BORCS5, BPGM, BST1, BTBD2, BTBD9, C11orf68, C1GALT1C1, C1orf216, C2orf15, C3orf18, C6orf89, CALCOCO1, CALD1, CALHM2, CALHM5, CALM3, CAMK2D, CAMKK2, CAMTA2, CAPN1, CAPN2, CAPNS1, CARHSP1, CARS2, CAVIN1, CCDC159, CCDC92, CCN5, CD151, CD81, CD99, CD99L2, CDC42EP3, CDH11, CDIPT, CDK11B, CDKN1A, CELF1, CEMIP, CEP41, CERCAM, CERT1, CES3, CFL1, CHD3, CHFR, CHMP2A, CHPF, CHST12, CHST14, CILK1, CITED2, CLBA1, CLCC1, CLDN11, CLEC3B, CLIC3, CLIP3, CLK3, CLNS1A, CMPK1, CNN1, CNOT11, CNPY3, CNST, COG7, COL1A1, COMT, COPG1, COPS7A, COQ5, CORIN, CORO1B, CPA4, CPD, CREB3L1, CREBL2, CRELD2, CRIM1, CSF1, CTIF, CTNND1, CTPS2, CTSZ, CTTNBP2NL, CUEDC1, CUTA, CYB561, CYB561A3, CYB5D2, CYB5R1, CYB5R3, DAAM2, DAB2, DAG1, DAZAP2, DBN1, DBNL, DCAF6, DCAKD, DCTN2, DCUN1D1, DDAH1, DDHD2, DEFB131A, DELE1, DENND6A, DENR, DEPTOR, DFFA, DHRS1, DHRS3, DIPK1A, DIXDC1, DLG5, DLST, DMD, DMPK, DNAAF9, DNAJC14, DNASE2, DRAM2, DRD1, DSP, DSTYK, DYNC1LI2, DYNC2I2, DYRK1B, ECM2, ECSIT, EDEM2, EFEMP1, EHD1, EHD2, EIF3F, EIF4G1, ELL2, ELMOD3, EPB41L1, EPDR1, EPN1, EPN2, ERLIN2, ERMARD, ESYT1, ESYT2, EXOC4, EXTL3, F3, FAM114A1, FAM149B1, FAM171B, FAM228A, FAM3C, FAM86B1, FANK1, FBLIM1, FBN2, FBXL2, FBXW8, FCHSD1, FGFR1, FGFR2, FHIP1B, FHL1, FIG4, FITM2, FKBP10, FKBP2, FKBP8, FKBP9, FLNA, FLNC, FLOT2, FMN1, FN3KRP, FNBP1, FOCAD, FOSL2, FPGS, FRMD6, FST, FSTL1, FSTL3, FTO, FXYD5, GAB2, GADD45B, GALNT7, GAS2L1, GAS6, GATD1, GBA1, GCNT4, GGA3, GHR, GID8, GLB1, GLMP, GLYR1, GNA12, GNAO1, GNAS, GNB4, GNPAT, GPAA1, GPC1, GPN2, GPR107, GPR176, GPR21, GPR63, GPRC5B, GRIA3, GRK2, GSDME, GSG1, GSN, GSTM2, GSTZ1, GTF2I, GTF2IRD2, GTPBP8, GYG2, GYS1, HAPLN3, HCFC2, HCN1, HDAC7, HEBP1, HEG1, HERC3, HGSNAT, HIBADH, HK1, HLA-DMA, HMG20B, HP1BP3, HSD17B6, HSDL1, HSP90B1, HSPB1, HSPB3, HSPB7, HSPG2, IDH2, IFI27L2, IGFBP4, IKBKG, IKZF4, IL13RA1, INVS, IQSEC1, IRAG1, ITGA8, ITGAV, JAG1, JAK1, JCAD, JMJD8, JPH2, KANK1, KATNIP, KCNE4, KCNK6, KCTD11, KCTD20, KCTD9, KDELR1, KDM4A, KDM5C, KIAA0319L, KIAA0513, KIAA1191, KIF1C, KIF3B, KLF2, KLHL12, KLHL20, KLKB1, KPNB1, KXD1, L3MBTL2, LATS2, LAYN, LBH, LDAH, LDLRAP1, LENG8, LEP, LEPR, LETMD1, LIMCH1, LIMK2, LIMS2, LLGL1, LMAN2L, LMCD1, LMF1, LMO7, LNPK, LRFN3, LRP10, LRP12, LRRFIP1, LRSAM1, LSM4, LZTR1, MADD, MAFK, MAGED1, MAGI1, MAMLD1, MAN2B2, MAP1A, MAP1B, MAP1LC3A, MAP2K3, MAP3K13, MAP3K8, MAP4, MAPK3, MARK2, MAVS, MBOAT7, MBTPS2, MCFD2, MCRS1, MDH2, MEA1, MEN1, METTL21C, MFAP3L, MGAT1, MGAT5, MICAL1, MICU1, MID1, MLEC, MMP19, MMP24OS, MNMIP1, MOB3A, MON1B, MOSPD3, MPI, MR1, MRAS, MRTFA, MRTFB, MS4A2, MSH3, MSRB3, MTM1, MTMR11, MUC1, MXRA7, MXRA8, MYADM, MYDGF, MYL1, MYL5, MYL6, MYLK, MYO18A, MYO1B, MYO1C, MYO1D, MYO1E, NAAA, NAALADL1, NAGLU, NAXE, NBPF8, NBR1, NCKAP5L, NCS1, NDFIP2, NDRG1, NDRG3, NDST1, NECAP1, NELFE, NFASC, NIPAL3, NISCH, NLGN4Y, NLRP10, NME4, NNT, NPTN, NPY5R, NRAS, NRDC, NT5DC3, NUAK1, NUCB1, NUCKS1, NUMBL, NXPH3, OAZ2, OCLN, OGDH, OLR1, OPA3, OPHN1, OPN3, OPTN, OR2AK2, OR2M7, OR4C12, OR51E1, OR5K2, OR5P3, OR9K2, ORMDL2, OXTR, P3H3, P4HA1, PABPC1, PABPC3, PACSIN3, PALLD, PALM2AKAP2, PALMD, PAM, PAPSS2, PARD3B, PATJ, PCDHGC3, PCOLCE, PCYT1A, PDE3A, PDE4DIP, PDK1, PDLIM1, PEAK1, PELP1, PEX26, PFKL, PGAP4, PGK1, PGM1, PHLDB1, PHTF2, PHYKPL, PIAS3, PIGK, PIGS, PIK3IP1, PILRA, PIN1, PIP4K2B, PIP5K1A, PITRM1, PJA2, PKD2, PKP4, PLA2G15, PLAGL1, PLBD2, PLCB3, PLCB4, PLEKHO2, PLK2, PLPPR2, PLPPR4, PLSCR3, PLXNA3, PMP22, PMVK, PNPLA2, PNPO, PNRC1, PODN, POFUT4, POLD4, POLH, POMGNT1, POMT1, PPIC, PPIL2, PPP1R21, PPP1R3B, PPP2R1A, PPP3CB, PPT1, PRCC, PRCP, PRDX4, PRICKLE1, PRKAR1B, PRKCA, PRPS1, PRR13, PRR14, PRR5L, PRRC2A, PRRC2B, PRRG1, PRRT1, PRSS12, PSD, PSG4, PSG5, PSMC1, PTGIS, PTK2B, PTOV1, PTPN21, PTPRF, PTPRK, PVR, PYGO2, R3HDM2, RAB11B, RAB4B, RABAC1, RABGGTA, RAD23A, RAD23B, RALBP1, RASA3, RASGRP1, RASSF3, RBM12, RBM25, RBM3, RCOR3, RDH5, RETREG2, RFLNB, RHBDD2, RHOBTB1, RHOT2, RIOK3, RNASET2, RNF10, RNF103, RNF11, RNF122, RNF123, RNF20, ROR1, RPE, RPS6KA3, RRAGB, RRBP1, RTL8A, RTL8B, RTL8C, RUSC2, RWDD2B, SCD5, SCGB1D2, SCMH1, SCN8A, SCRN1, SDC3, SELENOW, SEMA3C, SERAC1, SERPINH1, SESN3, SETD7, SF3B2, SFT2D2, SGMS1, SGPP1, SGSH, SGTB, SH3D19, SH3PXD2A, SH3RF1, SHISA4, SHQ1, SIDT2, SIPA1L1, SLAMF7, SLC16A2, SLC16A3, SLC25A1, SLC25A23, SLC25A24, SLC25A3, SLC27A1, SLC2A10, SLC2A9, SLC31A2, SLC35A5, SLC35B2, SLC35E2B, SLC36A1, SLC39A12, SLC44A2, SLC4A1AP, SLC4A4, SLC6A17, SLC75A1, SLC8A1, SLC9A6, SLC9A9, SMAD5, SMARCC2, SMDT1, SMG5, SMG6, SMPD1, SMYD5, SNAP29, SNRPN, SNTA1, SNTB1, SNX12, SNX17, SNX25, SNX29, SNX33, SNX7, SOCS4, SORBS2, SORT1, SPACA9, SPATA31D4, SPG11, SPOCD1, SPTLC2, SRPK2, SRPRA, SRR, SSH1, SSPN, STAT3, STAU2, STC2, STING1, STK38, STX10, STX2, STX4, STX6, STXBP1, SUDS3, SUMF1, SUMF2, SUMO3, SYNC, SYNGR1, TAGLN, TAT, TAX1BP3, TBC1D13, TBC1D2B, TBC1D8B, TBC1D9B, TBCD, TBCK, TCAF1, TCEAL3, TCEAL4, TCEAL6, TCTA, TCTN1, TCTN2, TEF, TGFB1I1, TGFB3, TGOLN2, THBS2, THRAP3, THY1, TINAGL1, TK2, TLN1, TLN2, TM4SF20, TMED3, TMED4, TMEM150A, TMEM17, TMEM192, TMEM214, TMEM263, TMEM41A, TMEM80, TMEM98, TMEM9B, TMTC1, TNFAIP1, TNFRSF19, TNS3, TOM1L2, TOX, TP53INP2, TPD52L1, TPGS2, TRAM2, TRAPPC1, TRIP12, TRPC6, TSNAX, TSPAN18, TSPAN31, TSPAN4, TSPO, TTC39C, TTLL3, TTPAL, TUBA1A, TUBG2, TWSG1, TXNDC5, UBE2Z, UBE4B, UGCG, UGP2, UNC13B, URI1, USP17L10, USP17L17, USP40, USP47, USP9X, UVSSA, VAMP1, VAMP5, VANGL1, VAT1, VCL, VEGFB, VKORC1, VPS11, VPS35L, VPS52, VPS53, VPS8, VSTM4, VTI1B, WASHC5, WDR13, WDR4, WDR47, WDR7, WDR77, WDTC1, WFDC1, WNT2, WNT5A, XPO7, YIPF3, YPEL3, ZBTB7B, ZDHHC3, ZFAND5, ZHX1, ZKSCAN1, ZNF106, ZNF345, ZNF471, ZNF512, ZNF660, ZNF780A, ZNFX1, ZRANB1
